Paper: PMC4180906
Source: Rummagene, which extracts columns of genes from supplementary tables. Genes are given as human symbols even where the study used another organism, and not in the table's order.

Column: 428_2014_Article_1652.nxml--Gene_name
Caption: FFPE tissue sections of 10 breast tumors were stored for 12 months at +**4**  Mean difference of relative expression values (delta Cq value [nonstored]-delta Cq value [stored]) of the EndoPredict genes of interest between nonstored and stored FFPE tissue sectionsAZGP1BIRC5DHCR7IL6STMGPRBBP8STC2UBE2C
Genes (8): AZGP1, BIRC5, DHCR7, IL6ST, MGP, RBBP8, STC2, UBE2C
